Gene lists read by software from the paper's tables and supplementary files (Rummagene). Names were converted to human gene symbols, whatever the organism studied; row order is not kept.

Genes (14): CDH1, CDH2, FN1, GAPDH, HPRT1, KLF4, NANOG, NT5E, SNAI1, SNAI2, SOX2, TWIST1, VIM, ZEB1
Column: main.nxml--Gene

Genes (179): AAK1, ALK, ARAF, ATM, ATR, AURKB, AXL, BAZ1B, BMP2K, BRAF, BRSK2, BUB1, CAMK2A, CAMK2B, CAMK2D, CAMK2G, CAMK4, CAMKK1, CAMKK2, CDC7, CDK1, CDK11A, CDK12, CDK13, CDK14, CDK16, CDK19, CDK2, CDK3, CDK4, CDK5, CDK6, CDK7, CDK8, CDK9, CDKL5, CHUK, CLK1, CLK2, CSNK2A1, CSNK2A2, CSNK2B, DAPK1, DAPK2, DAPK3, DYRK1A, DYRK2, DYRK3, EEF2K, EGFR, EIF2AK2, ERBB2, FGFR1, FGFR3, FGFR4, GCK, GRK2, GRK5, GRK6, GSK3A, GSK3B, GTF2F1, HIPK1, HIPK2, IGF1R, IKBKB, IKBKE, ILK, IRAK1, JAK1, JAK2, LATS1, LATS2, LIMK1, LIMK2, LRRK1, LRRK2, MAP2K1, MAP2K2, MAP2K3, MAP3K1, MAP3K10, MAP3K11, MAP3K2, MAP3K3, MAP3K5, MAP4K1, MAP4K4, MAPK1, MAPK10, MAPK11, MAPK15, MAPK3, MAPK7, MAPKAPK2, MAPKAPK3, MAPKAPK5, MARK1, MARK2, MARK4, MASTL, MELK, MOS, MST1, MYLK, MYLK3, NEK2, NEK6, NEK7, NLK, NME1, PAK1, PAK2, PAK4, PBK, PDGFRB, PDK1, PDK2, PGK1, PHKA1, PIK3CD, PINK1, PKN1, PKN3, PLK1, PLK2, PLK3, PLK4, PRKACA, PRKACB, PRKCA, PRKCD, PRKCE, PRKCG, PRKCI, PRKD1, PRKD2, PRKD3, PRKDC, PRKG2, RAF1, RIPK2, RIPK3, ROCK1, ROCK2, RPS6KA2, RPS6KA3, RPS6KA4, RPS6KA5, SGK1, SGK2, SGK3, SIK2, SLK, SMG1, SRPK1, STK10, STK11, STK24, STK25, STK26, STK3, TAF1, TAOK2, TBK1, TESK1, TGFBR2, TLK1, TTBK1, TTK, UHMK1, ULK1, ULK2, VRK1, VRK2, WNK1, WNK2, WNK3, YES1
Column: mmc6.xlsx-kinase_table-Name; mmc6.xlsx-kinase_targets-Name

Genes (243): AAK1, ABL1, ABL2, AKT1, AKT2, AKT3, ALK, ARAF, ATM, ATR, AURKA, AURKB, AXL, BAZ1B, BCR, BMP2K, BRAF, BRSK2, BUB1, CAMK1, CAMK2A, CAMK2B, CAMK2D, CAMK2G, CAMK4, CAMKK1, CAMKK2, CDC7, CDK1, CDK11A, CDK12, CDK13, CDK14, CDK16, CDK19, CDK2, CDK3, CDK4, CDK5, CDK6, CDK7, CDK8, CDK9, CDKL5, CHEK1, CHEK2, CHUK, CLK1, CLK2, CSNK1A1, CSNK1D, CSNK1E, CSNK1G1, CSNK1G2, CSNK1G3, CSNK2A1, CSNK2A2, CSNK2B, DAPK1, DAPK2, DAPK3, DYRK1A, DYRK2, DYRK3, EEF2K, EGFR, EIF2AK2, ERBB2, FER, FGFR1, FGFR3, FGFR4, FYN, GRK2, GRK5, GRK6, GSK3A, GSK3B, GTF2F1, HCK, HIPK1, HIPK2, IGF1R, IKBKB, IKBKE, ILK, IRAK1, JAK1, JAK2, LATS1, LATS2, LCK, LIMK1, LIMK2, LMTK2, LRRK1, LRRK2, MAP2K1, MAP2K2, MAP2K3, MAP3K1, MAP3K10, MAP3K11, MAP3K2, MAP3K3, MAP3K5, MAP3K7, MAP3K8, MAP4K1, MAP4K2, MAP4K4, MAPK1, MAPK10, MAPK11, MAPK12, MAPK13, MAPK14, MAPK15, MAPK3, MAPK6, MAPK7, MAPK8, MAPK9, MAPKAPK2, MAPKAPK3, MAPKAPK5, MARK1, MARK2, MARK3, MARK4, MASTL, MELK, MERTK, MKNK1, MKNK2, MOS, MTOR, MYLK, MYLK3, NEK2, NEK6, NEK7, NLK, NME1, NTRK1, NUAK1, PAK1, PAK2, PAK4, PBK, PDGFRB, PDK1, PDK2, PDK3, PDK4, PDPK1, PGK1, PHKA1, PIK3CD, PIM1, PIM2, PIM3, PINK1, PKM, PKMYT1, PKN1, PKN3, PLK1, PLK2, PLK3, PLK4, PRKAA1, PRKAA2, PRKAB1, PRKACA, PRKACB, PRKAG2, PRKCA, PRKCB, PRKCD, PRKCE, PRKCG, PRKCI, PRKCQ, PRKCZ, PRKD1, PRKD2, PRKD3, PRKDC, PRKG1, PRKG2, RAF1, RET, RIPK2, RIPK3, ROCK1, ROCK2, RPS6KA1, RPS6KA2, RPS6KA3, RPS6KA4, RPS6KA5, RPS6KB1, RPS6KB2, SGK1, SGK2, SGK3, SIK1, SIK2, SLK, SMG1, SRC, SRPK1, STK10, STK11, STK24, STK25, STK26, STK3, STK38, STK39, STK4, TAF1, TAOK1, TAOK2, TBK1, TESK1, TGFBR2, TLK1, TRIB2, TRPM7, TTBK1, TTK, UHMK1, ULK1, ULK2, VRK1, VRK2, WEE1, WNK1, WNK2, WNK3, YES1
Column: mmc6.xlsx-kinase_table-Gene; mmc6.xlsx-kinase_targets-Gene

Genes (611): AAK1, ABCF1, ABI1, ABI2, ABRAXAS1, ACACA, ACLY, ACSS2, ACTB, ACTL6A, ADD1, ADD2, AHNAK, AJUBA, AKAP12, AKAP13, AKT1, AKT1S1, ALYREF, AMOTL2, ANAPC1, ANKRD17, ANP32B, ANXA2, AP2M1, ARFIP1, ARHGAP24, ARHGAP31, ARHGAP35, ARHGDIA, ARHGEF2, ARHGEF6, ARHGEF7, ARID1A, ARNT, ARPC5, ARRB1, ATG16L1, ATM, ATP1A1, ATP2A2, ATP5IF1, ATR, ATXN1, BABAM1, BACC1, BAD, BAG2, BAG3, BAIAP2L1, BAZ2A, BCAR1, BCL10, BCL3, BCL6, BCLAF1, BLVRA, BRAF, BRD4, CAAP1, CABLES1, CACNB2, CAD, CALD1, CALU, CAMK1D, CAMK2D, CAMK2G, CAMKK1, CAMKK2, CAMSAP2, CANX, CAP1, CAPZA1, CARHSP1, CAV2, CAVIN1, CBX3, CBX5, CCDC6, CCDC80, CCM2, CCND2, CCNL2, CCNY, CCT2, CD44, CDK1, CDK11B, CDK12, CDK16, CDK18, CDK7, CDKN1A, CEP131, CEP170B, CFL1, CFL2, CGN, CHD4, CIC, CLASP2, CLIP1, CLK3, CNN3, CNOT12, CREB1, CRIP2, CRTC2, CRYAB, CSNK1E, CSNK2B, CTDP1, CTNNA1, CTNNB1, CTNND1, CTPS1, CTTN, CTTNBP2NL, CUEDC2, CYBA, DAB2, DAP, DAPK1, DBN1, DBNL, DDX24, DEK, DENR, DEPDC5, DEPTOR, DES, DMTN, DNM1L, DNMT1, DPYSL2, DPYSL3, DROSHA, DSTN, DTD1, DYRK1A, EDC3, EEF1B2, EEF1D, EEF2, EEF2K, EFHD2, EGFR, EGLN1, EIF2AK3, EIF2S2, EIF3A, EIF4B, EIF4EBP1, EIF4ENIF1, EIF4G1, EIF6, EMD, EML4, ENSA, EPHA2, EPS15, ERBB2, ERRFI1, ETV3, ETV6, EXOC7, EZR, F11R, FARSA, FBXO4, FERMT2, FEZ1, FLCN, FLII, FLNA, FLNC, FOSL2, FOXK2, FOXO1, FOXO3, FUNDC1, FXR1, FYN, G3BP1, GAP43, GAPVD1, GFPT1, GIGYF2, GJA1, GOLGA4, GORASP2, GPS1, GRK2, GRK6, GSK3A, GTF2F1, GTF2I, GYS1, H1-2, H1-4, H1-5, H2AX, H3C1, HBP1, HDAC1, HDAC2, HDAC4, HDAC6, HDAC7, HLA-A, HMGA1, HMGA2, HMGCR, HMGN1, HMGN2, HNRNPA1, HNRNPC, HNRNPD, HNRNPH1, HNRNPK, HNRNPU, HOMER3, HOXB6, HSF1, HSP90AA1, HSP90AB1, HSPA1B, HSPB1, HSPB6, HTT, IGF2R, IKBKB, ILF3, ILK, ILRUN, IRS1, IRS2, ISCU, ITGA4, ITGB1, ITPR3, IWS1, JPT2, JUN, JUNB, KAT7, KDM1A, KIDINS220, KIF11, KIF13B, KIF1C, KLC2, KLC4, KLF3, KRT18, KSR1, LARP1, LARP6, LASP1, LATS1, LCP1, LIG1, LIG3, LIMA1, LIMK1, LLGL2, LMNA, LMNB1, LMNB2, LMO7, LRP1, LRP6, LRRC8A, LYN, MACF1, MAF1, MAP2, MAP2K2, MAP2K3, MAP2K4, MAP4, MAPK1, MAPK3, MAPK6, MAPK8IP3, MAPT, MARCKS, MARK2, MARK3, MAX, MBD3, MCM2, MCM3, MDC1, MDM2, MECP2, MEF2A, MEF2D, MFAP1, MFF, MISP, MKI67, MME, MOB1B, MORC2, MPZL1, MRE11, MRTFA, MTA1, MTMR2, MTOR, MYCBP2, MYH10, MYH9, MYL12A, MYLK, MYO9B, MZF1, NAGK, NBN, NCBP1, NCKAP5L, NCOA1, NCOA2, NCOA3, NCOR2, NDRG1, NDRG2, NELFE, NF2, NFATC4, NFYA, NHERF1, NIBAN1, NME1, NME2, NOLC1, NPM1, NSFL1C, NUCKS1, NUMA1, NUMB, NUP153, NUP50, NUP98, OFD1, OGFR, OSBP, OSBPL11, OSTF1, OTUB1, OXSR1, PABIR1, PAICS, PAK1, PAK2, PAK4, PALLD, PAM, PANK2, PARD3, PARVA, PATL1, PAWR, PCBP2, PCYT1A, PDCD4, PDCD5, PDE3A, PDGFRB, PDHA1, PDIA6, PDPK1, PEA15, PELP1, PFKFB2, PFKFB3, PGAM1, PGK1, PGRMC1, PHF2, PI4KB, PIK3C2A, PIK3CD, PIKFYVE, PKD2, PKM, PKN1, PKN2, PLA2G4A, PLCB3, PLCG1, PLEC, PML, PNPLA2, POLR1G, POLR2A, PPP1CA, PPP1R12A, PPP1R12C, PPP1R14B, PPP1R2, PPP1R7, PPP2R5D, PRKAA1, PRKAB1, PRKACA, PRKAR1A, PRKAR2B, PRKCA, PRKCD, PRKCE, PRKD1, PRKDC, PSMA3, PSMD1, PSMD2, PTGES3, PTK2, PTK2B, PTOV1, PTPN1, PTPN12, PTPN2, PTPN3, PTPRA, PTS, PXN, PYGB, RAB11FIP1, RAB11FIP5, RAB7A, RABEP1, RAD50, RAD9A, RAF1, RAI14, RALY, RAMAC, RANBP3, RAPGEF2, RB1, RBL2, RBM10, RBM14, RBM17, RBMX, RBMXL1, RCAN1, RCC1, RELB, REPS1, REST, RFC1, RIN1, RIOK2, RIPK1, RIPK2, ROCK1, ROCK2, RPL19, RPLP2, RPS3, RPS6, RPS6KA1, RPS6KA3, RPS6KB1, RPTOR, RRAGC, RRAS2, RRN3, RRP12, RSF1, RTN4, RUNX1, RUNX2, SACK1G, SCFD1, SCRIB, SCYL1, SENP2, SEPTIN2, SEPTIN7, SET, SF1, SF3B1, SGTA, SH2D4A, SH3BP2, SH3RF1, SHARPIN, SHC1, SIK2, SIK3, SIRT1, SLC12A6, SLC2A1, SLC7A11, SLC9A1, SLK, SMC1A, SMC3, SMPD3, SNAP23, SNAPIN, SNRNP70, SNTA1, SORBS3, SORT1, SOS1, SP1, SPHK2, SPN, SPTBN1, SQSTM1, SRC, SRF, SRPK1, SRPK2, SRRM2, SRSF1, SRSF3, SRSF9, SSB, SSH1, SSH3, SSR1, STAT1, STAT3, STIM1, STK11IP, STK24, STK26, STK3, STK39, STMN1, SUN1, SUN2, SUPT5H, SUZ12, SVIL, SYMPK, TAF7, TAGLN, TAGLN2, TARDBP, TBC1D1, TBC1D4, TBXA2R, TCF3, TCOF1, TERF1, TERF2, TERF2IP, TFDP1, TFRC, TGFBR2, TGM2, TK1, TKT, TNK1, TOP1, TOP2A, TOP2B, TOR1AIP1, TP53BP1, TP53BP2, TPI1, TPPP, TPR, TPX2, TRIM28, TRIM32, TRIP12, TRPM7, TSC2, TUBA1B, U2AF2, UBAP2L, UBC, UFL1, UHRF1, UIMC1, ULK1, UPF1, USO1, USP16, USP20, USP24, USP7, USP9X, UVRAG, VAMP4, VCPIP1, VIM, WASF2, WASL, WDR77, WNK1, WNK4, WTAP, XPC, XPO1, XRCC6, YAP1, YBX1, YWHAQ, ZC3HC1, ZFP36L1, ZNRF2
Column: mmc6.xlsx-kinase_targets-SubsGene

Genes (257): ABCD4, ABHD14B, ABRACL, ACADM, ACOT13, ACP2, ACP3, ADGRG2, AGA, AK1, AKR1A1, ALB, AMDHD2, ANPEP, ANTXR2, ANXA4, AP3M2, APOD, APOE, ARL8B, ARMC9, ARSA, ARSB, ARSK, ASAH1, ASS1, ATG4C, ATP6V1A, ATP6V1B1, ATP6V1B2, ATP6V1D, ATP6V1E1, AUH, BKGD, C3orf80, CAMK2D, CD63, CDKN2A, CDKN2B, CHI3L1, CHODL, CKB, CLCA2, CLEC11A, CLIC2, CLN5, COA1, COL18A1, COL6A2, CPQ, CPVL, CRABP2, CRY2, CSTB, CTBS, CTF1, CTSA, CTSB, CTSC, CTSD, CTSF, CTSH, CTSL, CTSO, CTSZ, CUTC, CYGB, DAP, DCLK1, DDAH2, DES, DIRAS1, DNAH8, DNASE2, DOCK11, DPP4, DPP7, ECM1, EIF1AD, ENOPH1, EPDR1, FABP3, FAH, FAP, FBLN1, FIG4, FRRS1, FUCA1, FUCA2, GAA, GALC, GALM, GALNS, GAP43, GGH, GLA, GLB1, GLMP, GLOD4, GM2A, GMCL1, GNG2, GNPDA1, GNS, GPNMB, GPR143, GPX4, GSN, GSR, GUSB, H1-0, HADHA, HBD, HEXA, HEXB, HIBADH, HMGA2, HNF4G, HNMT, HSPB6, HTRA1, IDS, IDUA, INS, INTS6L, ISOC2, ISYNA1, ITGA1, ITGB2, KANK2, KCTD12, KHDRBS3, KLHL2, KLHL4, LACC1, LAMP1, LAMP2, LAMTOR4, LAMTOR5, LGALS3, LGALS3BP, LGMN, LIPA, LMNA, LRMDA, LTBP2, LUM, LYPLAL1, MACROH2A2, MAN2B1, MAN2B2, MANBA, MAOB, MAP3K6, MCEE, MDP1, MFGE8, MGP, MMP14, MMP2, MTCH2, NAGA, NAGLU, NDRG2, NHLRC3, NME3, NPC1, NPC2, NUPR1, OMA1, OSBPL1A, OXR1, P2RX4, PC, PCCA, PCCB, PEBP1, PEPD, PGGT1B, PGLS, PHLDA1, PHPT1, PIP4P1, PLA2G15, PLAT, PLBD2, PLCD1, PLEKHF1, PLPP1, PNPLA4, POFUT4, PPARD, PRCP, PRKCB, PRKG1, PSAP, PSAPL1, PTGDS, PTGR2, QNG1, RAB27B, RBBP9, RBP1, REPS2, RGS3, RMDN2, RNASET2, RNF13, ROR1, RRAGC, S100A13, SCARB2, SCPEP1, SELENOH, SERPINI1, SFXN3, SGSH, SH3BGRL, SH3BGRL3, SIAE, SLC12A9, SLC17A5, SLC27A3, SLC2A13, SLC36A1, SMCR8, SMPDL3A, SNCA, SNX18, SNX9, SOD1, SPPL2A, SSC5D, STK17B, STOM, SYT7, SZT2, TDO2, TGFB3, TLR3, TMEM11, TMEM201, TMEM256, TMEM63A, TMEM65, TMT1A, TOPBP1, TPK1, TPP1, TSC22D2, TTC39B, UAP1L1, UNC5B, VAT1, VPS13C, WDR45B, WLS
Column: mmc8.xlsx-Supplementary_Table_7_gene-set-STEM_UP

Genes (383): ACACA, ACAP1, ACLY, ACSL3, ACSL4, ACTN4, ADAM9, ADARB1, AFAP1, AGRN, ALDH1A3, ALPP, ANXA10, ANXA3, ANXA8, ANXA8L1, AOX1, AP1S3, APOL2, ARFRP1, ARHGEF5, ARK2N, ARL6IP1, ARSJ, ASRGL1, ATP1B1, ATXN10, AXL, B4GALT4, B4GALT7, BAG3, BAIAP2, BAIAP2L1, BAZ1A, BCHE, BCL7B, BET1L, BSG, BTN2A1, C19orf33, C6orf47, CA9, CAAP1, CACHD1, CACNA2D1, CADM3, CAV1, CAV2, CAVIN2, CBX4, CCDC66, CCDC80, CCDC85C, CCN1, CCNDBP1, CD200, CD46, CD99, CD99L2, CDC42EP1, CDC42EP3, CDC42SE2, CDK1, CEBPD, CFB, CLCC1, CLIC3, CLPTM1L, CLTB, CNN2, COBLL1, COL4A1, COL4A2, COLGALT1, COLGALT2, CORO1C, CPA4, CPEB4, CRB2, CSRP1, CTAGE1, CXADR, CYBA, CYBC1, DAB2, DAG1, DAPK3, DBN1, DCBLD1, DCBLD2, DDX49, DEGS1, DERL2, DHCR7, DHPS, DHRS3, DIAPH3, DIRAS3, DLGAP5, DNAJC1, DNASE1L1, DOK1, DPAGT1, DSG2, DSP, EFEMP1, EGFR, ELOVL1, ELOVL5, EMB, EPCAM, EPHA2, ERBB2, ETV6, EZH2, EZR, F11R, FABP5, FADS2, FAM177A1, FAM184B, FAM3C, FASN, FER, FGD4, FHL2, FILIP1L, FLNC, FLRT3, FSTL1, FSTL3, GATAD2A, GEMIN8, GMIP, GPR180, GPRC5A, GRAMD1A, GRK4, GRK5, GXYLT1, GYS1, HAS1, HBB, HEG1, HIRA, HM13, HMOX2, HSPB8, ICAM1, ICMT, IFI27, IFITM2, IGFBP4, IL18, IL1RAP, IRS2, ISG15, ITGA5, ITGA6, ITIH2, ITSN1, JCHAIN, JPT1, JPT2, JUP, KANK1, KANSL1, KCTD5, KIAA1217, KIFC3, KPNA2, LAMA4, LAMB2, LARP1B, LARP4, LCN2, LDLR, LDLRAP1, LGALS8, LIMA1, LOX, LPCAT1, LRRC1, LRRC8E, LRRN4, LTBP1, MAGI3, MAP2, MAP7, MAP7D1, MARCKS, MATN2, MB21D2, MBOAT7, MBP, MED31, MEDAG, MEST, MGARP, MGAT2, MICALL2, MINK1, MOB1A, MOXD1, MPP2, MPRIP, MPZL1, MSLN, MTDH, MXRA7, MYCBP, MYLK, NAV1, NBEAL1, NCAPD2, NCAPD3, NCEH1, NECTIN2, NEGR1, NFXL1, NGDN, NHERF1, NOP53, NSDHL, NUF2, NUMBL, ODC1, OLR1, P4HB, PAICS, PALM2AKAP2, PAPSS2, PARP16, PAWR, PBXIP1, PCNX3, PDCD2L, PDE3A, PFKP, PGRMC1, PHKA1, PHLDB2, PIEZO1, PKP2, PLEKHG3, PLK1, PLOD2, POLR1F, POLRMT, POSTN, POTEJ, PPFIA4, PPP1R9A, PRG4, PROCR, PRR9, PRRC2A, PRRC2B, PTPN1, PTPRF, PTPRJ, PXMP2, PYGL, PYGO2, RAB11FIP1, RAB11FIP2, RAB11FIP5, RAB18, RAB34, RAB3A, RAB3D, RAB5IF, RAET1L, RAP2C, RARRES1, RBMS2, RBMS3, RDH10, RECK, REEP4, RETREG1, RETREG3, RFLNA, RFTN1, ROBO1, RPP25L, RRAS2, RRM1, RSL1D1, RTL8C, RTN4, RTP4, S100A10, SACK1H, SAMD4A, SAMD9, SCAF1, SCD, SDC4, SEL1L3, SEMA3B, SEPTIN6, SGTB, SH2D4A, SH3BP4, SIK2, SIPA1L1, SLC16A1, SLC16A3, SLC33A1, SLC44A2, SLC4A2, SLC4A7, SLC7A5, SNX24, SPAG1, SPAST, SPRR2D, SPRR2E, ST3GAL1, STAU1, STEAP3, STK26, STRIP2, STX17, SUSD6, SYNGR2, SYNPO, TACC3, TAGLN, TANC2, TBC1D10B, TCAF2, TDRD7, TENM2, TENM4, TF, TFRC, TGFB2, TGFBR2, THY1, TMCO1, TMEM115, TMEM132A, TMEM154, TMEM165, TMEM263, TMEM41B, TMEM98, TMUB1, TNFAIP2, TOR1AIP2, TPD52, TPD52L1, TPM1, TPM2, TPM3, TPRN, TRAM1, TSPAN3, TXNDC5, TXNIP, UAP1, UBAP2, UBE2J1, UBXN2A, UNC50, URGCP, VAMP5, VCAM1, VEZT, WFS1, WNK4, WWTR1, XTBD1, YAP1, YIF1B, YIPF1, YIPF5, ZDHHC13, ZDHHC21, ZNF185, ZNF878
Column: mmc8.xlsx-Supplementary_Table_7_gene-set-STEM_DN

Genes (42): ANXA4, APOE, ARSB, COL18A1, COL6A2, CSTB, CTSB, CTSC, CTSD, CTSF, CTSH, CTSL, CTSZ, ECM1, FAP, FBLN1, FUCA1, GALNS, GLB1, GNS, GUSB, HEXA, HEXB, HTRA1, IDS, IDUA, ITGA1, ITGB2, LGALS3, LGALS3BP, LTBP2, LUM, MFGE8, MGP, MMP14, MMP2, NAGLU, PEPD, PSAP, SGSH, SSC5D, TGFB3
Column: mmc9.xlsx-string-up-Gene_name

Genes (65): ACTN4, ADAM9, AFAP1, AGRN, BAIAP2, BSG, CADM3, CAV1, CAV2, CD200, CD46, CD99, CD99L2, CDC42EP1, CNN2, COL4A1, COL4A2, CORO1C, CRB2, CSRP1, CXADR, CYBA, DAB2, DAG1, DSG2, DSP, EGFR, EPHA2, ERBB2, EZR, F11R, FER, FHL2, FLNC, FLRT3, HEG1, ICAM1, ITGA5, ITGA6, JUP, LAMA4, LAMB2, LIMA1, MARCKS, MBP, MPRIP, MPZL1, NECTIN2, NEGR1, P4HB, PHLDB2, PKP2, PROCR, PTPN1, PTPRF, PTPRJ, RRAS2, SDC4, SLC4A2, TENM2, TENM4, TGFBR2, THY1, VCAM1, ZNF185
Column: mmc9.xlsx-string-down-Gene_name

Paper: PMC12142526
